Paper: PMC12734362
Source: Rummagene, which extracts columns of genes from supplementary tables. Genes are given as human symbols even where the study used another organism, and not in the table's order.

Column: jpm-15-00579.nxml-Table_1-Gene
Genes (22): MTHFR, NAT2, ACSS2, CYP2C19, CDKN2A, CYP1A2, CYP3A4, EHMT2, DNMT3A, FTO, SIN3A, MECP2, MGMT, RASSF1, GRIN2B, CYP2B6, CYP2D6, SIRT1, TP53, KAT2B, COMT, HDAC1

Column: jpm-15-00579.nxml-Table_2-Gene
Genes (16): DNMT3A, SIN3A, FTO, COMT, CYP1A2, MECP2, MTHFR, CYP2C19, NAT2, CYP2B6, CYP3A4, GRIN2B, CDKN2A, TP53, CYP2D6, KAT2B

Column: jpm-15-00579.nxml-Table_4-Gene
Genes (48): MTA2, KDM6A, MBD2, ACSS1, HDAC11, CREBBP, CDH1, ALKBH1, PRMT1, MLH1, KAT2A, HDAC5, KDM2B, DNMT1, GRIN2A, HDAC4, TET2, KDM1A, HDAC9, HDAC2, DNMT3B, ALKBH5, TET3, ACAA2, HDAC8, SIRT6, TET1, EP300, NAGLU, AR, SIRT3, PRMT5, SLC33A1, KDM4C, TDG, ACACB, KDM4A, KAT5, EZH2, RBBP7, HDAC7, JMJD1C, KDM4B, KAT8, KDM6B, NAT1, ACACA, KDM3A

Column: jpm-15-00579.nxml-Table_5-Gene
Genes (26): HDAC8, MTA2, ACACA, MBD2, TET2, HDAC11, KDM4B, KDM6B, DNMT1, EP300, HDAC9, SIRT3, DNMT3B, TET3, NAGLU, HDAC5, CDH1, NAT1, EZH2, TET1, RBBP7, ACACB, HDAC4, JMJD1C, KDM2B, HDAC7

Column: jpm-15-00579.nxml-Table_6-Gene
Genes (20): DNMT1, DNMT3B, TET1, TET2, HDAC9, JMJD1C, HDAC4, KDM4A, SIRT3, NAGLU, AR, KDM4B, MBD2, KDM2B, KDM4C, KDM6B, KAT8, RBBP7, HDAC5, HDAC7
